Gene lists read by software from the paper's tables and supplementary files (Rummagene). Names were converted to human gene symbols, whatever the organism studied; row order is not kept.

Genes (18): ACTB AIMP1 B2M CCL15 CCL20 CCR6 CSF1 CXCL10 CXCL2 CXCL3 CXCL5 CXCL8 CXCL9 IL15 IL1A IL1R1 NAMPT VEGFA
Column: 42238_2025_Article_335.nxml-Table_3-Genes_over-expressed_vs_IL-1β_IFN-γ

Genes (7): ACTB B2M CCL20 CCR6 CXCL3 CXCL9 TNFRSF11B
Column: 42238_2025_Article_335.nxml-Table_3-Unnamed_4

Genes (9): ACTB CCL20 CXCL3 CXCL5 CXCL9 IL10RB IL15 NAMPT TNFRSF11B
Column: 42238_2025_Article_335.nxml-Table_3-Unnamed_8

Paper: PMC12502145
